Paper: PMC13182272
Source: Rummagene, which extracts columns of genes from supplementary tables. Genes are given as human symbols even where the study used another organism, and not in the table's order.

Column: ACEL-25-e70540-s002.xlsx-Table_S3-Unnamed_15
Genes (397): MAD2L1 CENPH CD59 SRSF7 RPL21 CBX5 FN1 FTH1 MECOM SERPINB7 CKS1B PKHD1 PLAT HSP90AA1 AKAP12 PTPRM MAL ANP32B CCNA2 KRT7 RRM2 AURKA NUCLEOLIN CSF2 CALM1 SAT1 TSC22D1 BMP2 DNAH5 SVIL SNAPC1 UPP1 HNRNPAB CCBE1 ANXA3 SAA2 KCNIP4 HNRNPD PLCB4 SFPQ LAMA3 YWHAH PRKDC PTTG1 PSIP1 COXFA4L3 DAPK1 CEP55 DOK5 AURKB PLAAT4 FABP5 SPDL1 SULT1C4 EBP TXN HMGB1 DPP4 SMS F3 APOL1 CENPF SERPINE2 ANP32E CYCS HMGB3 MT-ND3 CKS2 HPGD RPSA PSMA4 HMGA1 ICAM1 ST3GAL3 DNAJC9 ANPEP EPHA4 FUBP1 HMGA2 GSN S100A2 HIVEP3 YWHAE SMC2 NTM SMIM14 CBLB WNT5B DDX39A MIS18BP1 MYL12A SMC3 CMSS1 TRIM22 SDC4 GOT1 SGIP1 RPL31 TMEM47 TUBB6 TRIM59 CRYM MYOF SPNS2 SGK1 RPS29 PFN1 TPR GGH CTSD HMMR NASP EMP1 SNRPA1 CENPW CADM1 SPON2 TYMS AXL NRCAM LSM5 PSMD2 TUBA1B COX7A1 INPP4B CCT6A KIF22 RPL26 DEPDC1 RAD21 ITGA3 HAT1 CENPX IGFBP6 PCLAF HMGN1 TROAP CYP1B1 BNIP3 SAMD12 RPS24 THBS1 ITGB6 FBN1 NUF2 HMGB2 PPIA CCNB1 FTL DGKI PARP1 GMNN FDPS SIM2 MMP7 TIMP1 LGALS1 LAMB3 FSTL1 NUDT1 CCL2 IFITM3 JPT1 PMEPA1 KIAA1217 TMEM106C KIF4A MZT1 ZWINT PADI2 NME1 LAD1 RAN IGFBP5 EXOSC8 SLCO2B1 H2AX SAE1 NICOL1 MAP1B ANLN CACYBP TCIM LAMA4 ACTB TK1 GJA1 G0S2 CDH3 PLAU TMEM265 SLBP EFHD2 KCNJ16 MICOS10 CDA NUSAP1 MKI67 KRT19 TLL1 KPNA2 HMGN2 LDHA CLDN16 MDH1 MT2A H3-3B TGFBR2 CPVL CHRM3 CKAP2 SNED1 DTYMK CITED4 GPRC5A SNRPD1 TOP2A PBK YBX1 HSPG2 GRIA3 PTTG1IP CFL1 SLC22A3 TPX2 IVNS1ABP IFITM2 NCALD RHEX PDGFB MMP2 CLDN10 ZMAT3 COL11A1 ACTG1 NPM1 PLXNA2 H2AZ2 TNFAIP3 CDCA3 GCNT2 TNNT1 CLEC4E DOCK4 KIF20B ECT2 RPL22L1 NME2 SMC1A PEG10 CNN3 CD24 ANGPTL4 FIBCD1 CLU HNRNPA3 WFDC2 TUBB4B PRR11 SLC27A4 ECE1 CDKN3 CALR UBE2T ITGAV HNRNPC SGPP2 CKAP5 UBE2S HNRNPA2B1 DNMT1 CCDC88A EIF5A DYNLL1 HSP90AB1 HSPD1 TFCP2L1 CLDN1 ARHGEF38 CALM2 FOSL1 AHNAK2 FRMD6 SNRPB BIRC5 HSPE1 PSME1 EFNA1 TBC1D19 CXCL1 SMURF2 PDE4D DCN HLA-DMB H1-10 LAMC2 NSD2 UQCRB CCND1 SMC4 TMSB4X BUB1 LIMCH1 CENPN TFAP2B SERPINA1 SPON1 TFPI2 TUBA1C RBP1 UBB RBBP8 SMPDL3A ARL6IP1 MCM7 FUS GTSE1 PCSK5 TM4SF1 ACTN1 COL4A2 DPYSL3 PSMA3 SRSF3 NALF1 RPA3 CENPA NRF1 S100A6 DHFR DLGAP5 DCBLD2 AKR1C3 CCN2 TMEM54 ERBB4 IL6 H2AZ1 PRC1 FBXO32 PTMA TACC3 SLC25A5 RANBP1 HNRNPH3 NTN4 SRSF2 CDKN2A CCNB2 ASPM RP1 COL7A1 ITGB3BP SEC14L2 HNRNPR DHRS3 MCC COL4A1 WNT7A STMN1 TPM3 PREX2 SAA1 DENND2A PA2G4 HSPA8 DPYD UGDH NUCKS1 ADAM19 MYL12B RRM2B BZW1 CST6 MORC4 HNRNPM SFN CDC20 TPM4 CCT5 SELENOM PTCHD4 TKT HDAC9 ADAMTS5 TMPO LBR RPL39L XRCC6 ITGB1 CENPM TGM2 SERPINE1 TUBB RFTN1 CACNA2D1 DEK

Column: ACEL-25-e70540-s002.xlsx-Table_S7-Unnamed_11
Genes (16): CSF2 STARD4 KDELR3 ZBED2 GDE1 LAMA4 ARHGEF38 CACNA2D1 ERBB4 CXCL8 WDR45 BMP2 IFI16 TM7SF2 EFNA1 SFRP1

Column: ACEL-25-e70540-s002.xlsx-Table_S10-Unnamed_1
Genes (20): BHLHE40 POU2F1 ATF4 GLIS1 YBX1 RELB GTF2IRD1 JUND ZNF770 NR2F2 PPARG TGIF1 KLF10 POU2F2 HOXA10 NR3C1 SOX4 KLF3 NFIA LHX1

Column: ACEL-25-e70540-s002.xlsx-Table_S16-Table_S16_SASP_atlas
Genes (1152): CCL22 NUP85 DBN1 LAMB1 EZR GLRX AKR1C4 TAGLN ITGA5 CCL5 PCDH1 THOC5 RPS18 RNASET2 SDF4 IL12A PLIN3 PHGDH MAP2 PLTP ACSL4 SMTN IL11 ENO1 ACTN1 SNRPD3 GBE1 NTF4 IL18 CCL23 ATF7IP PPP1R14B COL6A2 EHHADH EEF1D IL10 ABCF1 SCAMP3 OTUB1 TXN DCD USF2 MST1 TAGLN2 DOCK11 PRDX1 THBS1 CSE1L AREG CLASP1 PRCP PFKP HSPA5 RAN NID1 RACGAP1 MYH10 AIMP1 QPCT MYH9 DARS1 SPTBN1 PRDX3 NEDD8 PFDN6 PSMC2 LDHB APEH CDC37 SLC2A1 ACOT9 TGFBI GSTT1 FLNB LTBP2 ERO1A EIF4EBP1 EHD1 MMP3 LAMA5 PCNA CXCL8 TPBG PLEKHA7 MINPP1 ECM1 EHD2 RPL10 VWA8 CCL19 ABR CD109 CHD4 EIF2S1 P4HB SNX18 LDLR PGK1 TBC1D4 LTBP4 UCHL1 GDI2 ALCAM MAP3K9 ADAM9 FAS CCL2 TXNDC17 STIP1 CYCS IL7 AKAP12 PGGT1B FTSJ3 HSPA6 IDH1 RNPS1 SHCBP1 TUBB4B LAMC1 MDH2 S100A16 ANXA2 PANK2 RAB1A ERP44 H2BC11 ATP1A1 TOR1AIP1 CBR1 SULT1B1 RPS21 EPM2AIP1 RAC1 AURKAIP1 UCHL3 NME2 ATOX1 FBLN5 BOLA2 PPID LACTB MAP1B C1RL CAND1 ADD1 RIC8B CFL2 DCN LGALS3BP PGAM1 CXCL1 ENO2 DENND4A ATP5PB HP S100A11 RPS8 ANXA5 CFH HARS1 NME1 RPS11 RB1 OPTN UBE2N TNF SH3BP4 NEFL PKM PRDX4 GLYR1 RNH1 POSTN COPE IQGAP1 IL12B COPS8 PRPS2 SYNCRIP CCT3 BID PFN1 CLUH VEGFA HMGN2 FKBP1A PDIA3 TUBB8 FHL2 DYNLRB2 PSMA5 SERPINF1 VGF RAD23B DPP7 ITGA3 RPL4 GTF3C5 NCF2 SORD YWHAQ YWHAH CAPG EGF SPOCK1 HSPA1A SPTAN1 FUCA2 LARP7 HYPK YEATS4 KANK2 ATP2B4 TPD52L2 APP CTPS1 CXCL12 ITGB1 POTEE MMP1 PTPRK SUMF2 GREM1 GNL2 DNAJC8 COL15A1 TPT1 IPO5 RCN2 EIF2S3 IL33R BTC HTRA1 DOCK8 F2 SNRNP200 CNOT12 A1BG MMP14 H2AC4 IL13 RPLP2 SETD3 BSG VPS33B C9orf152 VBP1 STIM2 CPTP DPP4 RPS5 G6PD STMN1 LSM3 FASN NACA YWHAZ KPNB1 GNAI2 MXRA5 AHNAK REXO2 THBS2 COL12A1 RPLP0 TRAPPC6B PRPF38A SEC22B GP5 PSMB6 AGAP3 CCT8 RPS9 FAM3C NID2 PSME1 PNP DARS2 CCL25 TCP1 IL3 ILF3 LAD1 NAA25 SUCLA2 PPIP5K2 CST3 AKR1B1 CLEC3B PSMC6 HNRNPA3 IGFBP6 GALNT5 ARHGEF12 ADSL HBD VASN HSPA4L DPYSL3 PLG RICTOR RTRAF CCL3 EIF3D EHBP1 PCOLCE PRKAG3 ITGAV RPS27A LAMA4 VCP MVD RPS12 ELOB SH3BGRL3 RPS7 CAPNS1 PEBP1 PTX3 NUCLEOLIN SUB1 HSPA9 S100A6 TRAP1 CSRP1 CPSF1 TCAF1 ALYREF BMP6 RACK1 NEK1 ACO2 CFHR2 PRDX6 FUS HNRNPU RTCB AOC3 AHCY PGD MAMDC2 FN1 FGF7 CKAP4 CTSB ANP32B CSNK1A1 TPP1 TSPAN9 TUBB2A SMARCA4 TFG PON2 TUBB ACOT7 NPC2 CNTF RPS28 PROCR PPIH RPSA TNFSF10 DDX39A PCBP1 HNRNPK TFPI2 LTF ACO1 AGRN PSMB2 COPB2 NIBAN2 GFM1 MMP2 QPRT LAMB2 SERPINH1 GNS PC PLAU EIF4A1 GALNS NCOA5 EIF5A RNPEP PTPN13 GDI1 CASP12 MRC2 CLEC11A ATP6V1C2 TOMM34 MMP9 HINT1 HNRNPA1 S100A4 UBB H4C1 CLEC2D PLAUR TNFRSF10D SYNPO APOA1 RASA3 ANXA6 PRDX5 KRT5 DPYSL2 FBN2 UQCRB PTK7 LASP1 UGP2 EEF1B2 PTBP1 GOLGA1 CPNE1 LAMC2 MAT2A TUBGCP2 DPYS CRIP2 PRNP EEF1A1 CCL28 HUWE1 SOST PPP2R1A TXNL1 AGRP PPA1 CD44 TUFM TIMP1 BAX MAPRE1 RBM3 BGN IGFBP3 SERBP1 VCL GOLGB1 PARVA COTL1 ORC3 STAT1 SLC39A14 EIF6 OSM LRP8 NT5E ALDOA VIM DYNC1H1 NSF P3H1 ADSS2 GPI CTSC BMS1 FGF4 PPP1R18 NOMO3 CCL16 ARPC3 LMNA UBA6 IL15 SF3B3 HSP90B1 THY1 ZYX RPS19 ERCC6L SPECC1L ANXA3 PGM1 LOX ST13 LRBA ALB FLNC SMS GNB2 AP2A1 RBBP4 CDV3 MASP1 CAND2 WDR37 SOD1 FBN1 PSMD6 SLC33A1 MFAP5 COG1 CLIC1 DAG1 COL1A2 HGF P4HA2 ARPC4 UFD1 EMILIN1 KRT1 TNFRSF11B MAN2B1 KRT6A RPL18 COL4A1 SRP72 EFEMP2 BASP1 IGFBP1 LRRC59 NANS HLA-B UPF2 CYFIP2 EIF4H SORBS3 CPOX CUTA CKB TBC1D7 TXLNG NUCB2 UTRN IRF5 DDAH1 PRDX2 GPX1 EPRS1 CCR7 SND1 COL5A1 COL1A1 VPS35 ESYT2 IFNG GAA VCAN ITM2B CXCL13 CD59 TWF2 HNRNPH1 IARS2 CLPX PAFAH1B3 MVP BAZ1A HADHA C1R PSMD2 COL18A1 RPS29 HSPA8 IL6R FBLN1 COMT GLO1 MFGE8 YWHAB ITGB3 VAMP3 PFDN2 ARPC2 ATP6V1B1 ASCC3 RAD50 PCBP2 AHSG SPP1 LNPEP EIF3F HRAS RPL10A PPAT ACBD3 YBX1 GGH CCL1 GAPDH FBLN2 SMPD1 PLEC NAMPT CCL27 PRSS23 NELFCD CX3CL1 NNMT CFL1 HSD17B4 RPS4X F5 PAICS NOP14 TRIM4 KRT7 MFAP4 CAPN2 SOD2 CDK16 AUH FERMT2 HMGB1 CTSZ PIGK CSTB IMPDH2 MDH1 ALDOC NRP1 NAP1L1 C3 EIF3C RPL36 ATIC EEF1G COL6A3 RAP1B ITGAX DIDO1 PRMT1 KRT10 LGALS1 PIGF CLTA CFI WARS1 IPO9 TNPO1 KRT14 PCCA CCL15 ITGA2 ANGPT2 RAB11A SCRN1 C1S HNRNPR NUDT5 LCK IL5 TSN HSPD1 COL4A2 MYL6 CORO1B MOXD1 GC EIF4G2 RCN1 KRT78 KRT73 FHOD1 CAVIN1 CPQ RSF1 CDS2 RHOC CCL17 GLRX3 PRSS1 CSF3 ESD CCL20 FBP1 PPIA NTF3 NES CCT4 RHOA F3 VAT1 TXNRD1 LRRC47 TPM3 CTSL KIF5B IL17A TGFB1 RAB7A LMAN2 JPT1 RABEP2 SAMD4A TUBB4A USP14 PSAP PSMA4 IL2 ITIH3 TWF1 GANAB PFDN1 BCL2L13 P4HA1 CLIC6 GNPTG RBMS2 MANF ACAP2 LMNB2 NUFIP2 ETFA RPS3 ACLY XPO1 GPC1 RPS25 ETHE1 SEMA7A COMP DBI PYGB VPS39 HSPA4 RPL19 ACTC1 ANXA1 CXCL2 FBXL18 ABCC1 PPP1CC RALBP1 SPARC PPIB SPIN1 EIF4G3 CNN3 CDH13 PLOD2 TALDO1 WDR1 PABPC1 CXCR4 RAB10 TXLNA MTREX ACTA2 ALDH1B1 CLU CCT7 KRT86 POTEF FGF9 TMEM259 FDPS IGFBP4 SERPING1 NARS1 USP5 BLZF1 NUTF2 MTPN PLAT FSTL1 EGFR CSTF2T FGF2 RPS6 FLNA SET RPL18A MYDGF LTBP1 RPS13 RBP4 RRM2 RPL12 PDGFB ENO3 PSMA6 CCT2 NUP155 URB1 RPL11 LRP1 DCTN2 SNX9 RPS10 SERPINA1 EXOC3L4 SERPINB2 TKT UBA1 UBR4 LDHA NR3C1 IL1R1 SURF2 HMGB3 TFRC CAPZB THPO HEXA RRBP1 TNFRSF1B NONO PHPT1 NPEPPS MYH14 PVR IL2RA MAN2B2 ENPP2 PRKCSH ICAM5 IMMT FBL RAB5C ICAM3 TBCA IDH3B ZNG1F PTMS CALM1 PAFAH2 B2M FRYL IL4 B4GALT1 PPP6C TXNDC5 PAIP1 COPA PSMA7 HBA1 APLP2 CCL24 MSN ANXA11 COL5A2 PSMD8 CALD1 AKR1A1 NUMB APOD STC2 PLOD1 TUBAL3 EIF3A CYB5R3 ADIPOQ BTK RRM2B CBR3 ADAMTS13 COL7A1 CCL11 SUMO1 PRKAR2A ARPC1B BST1 CAP1 GALNT2 PDIA6 PGM3 CTSA HNRNPH3 IL1B ECD INHBA CCL26 HSPG2 KRT77 IGF1 PAFAH1B2 PDAP1 RPL6 RPS14 CXCL9 PTGES3 HSPH1 RPL30 COPG1 DHFR ADH5 RBM7 KRT9 PRODH2 ALDH1A1 CAB39 ITPR1 LDHAL6B ACTR2 ATP5F1B GRIP1 KHSRP GLUD1 LIMA1 HK1 MANBA RPS4Y1 BAG3 MIF MYL12B TOMM70 ELOC GMPPB TUBA1B HSP90AA1 STC1 SFPQ CLTC IMPA1 FKBP14 COPB1 SUMO3 TUBB6 CAPZA1 CBX3 IRS2 SSB HLA-A CSF2 HSP90AB1 TF CLASP2 PDCD6IP CCN2 LTA4H YWHAE RPS16 RPL21 PHC2 PPBP TUBA1A PDLIM1 AIP CST4 KIF1B HK2 XPNPEP3 RPEL1 PLSCR3 TPI1 MYL9 EFNB1 IGFBP7 IL6 ACAT2 PEPD TPM2 CAMK2B HLA-C GRPEL1 HNRNPL EIF4A2 C4A SERPINF2 ACTB UBE2D3 GSTO1 SOD3 TGFB3 EPB41L2 SART1 HGFAC IGFBP5 HNRNPDL RAB2A ICAM1 ANPEP SEC13 RPLP1 PUM2 CNPY2 RUVBL1 CALR TUBA1C GRN SDAD1 CSRP2 CCT5 ATP6AP1 COLGALT1 VILL PARK7 PSMB3 PSMA1 ELAVL1 CSPG4 HNRNPD NGF HSPB1 TWSG1 COL6A1 ESYT1 HMGA1 CD81 PAFAH1B1 AEBP1 ITIH2 LUM SH3BGRL NAGLU GNB1 EIF4G1 BMP4 IL16 F10 ARCN1 ZCCHC3 PDIA4 COL3A1 CMTM6 CXCL11 ARPC5 SIL1 TPM1 PLS3 PEA15 VASP H2BC12 VEGFD DYNC1I2 HSPE1 ACTR3 ARHGDIA GOT1 SEC23A IGF2 SERPINE2 LMNB1 REPIN1 PRPF8 PDCD5 CXCL5 PSMA2 ISOC1 TNC AK2 TNFRSF18 TUBB1 KPNA1 ACAP1 GDNF GAS6 FUBP1 CALU PA2G4 RNASE4 CARS1 CHMP4A SF3B1 TNFRSF1A GM2A PRELP PIN1 SERPINE1 GSN DDX19A PSMB1 HNRNPC DMGDH NEDD1 DSTN LMAN1 FSCN1 ATRN TUBB3 EEF2 PCMT1 ACTBL2 NUP93 CLIC4 COQ6 CCL4 ANG TIMP2 ACTR1B YWHAG LAP3 CTHRC1 PHB1 CORO1C FAH RUVBL2 GPLD1 NDRG1 EIF3B CNN2 DST VARS1 QSOX1 ACTN4 BCAT1 TPM4 NUCB1 NPM1 HEXB RAB38 MYL1 RAD23A CDH2 TRRAP HNRNPA2B1 LGALS3 BDNF CAPZA2 KRT2 CXCL10 LAMP1 BTD IL1A ATP5F1A LOXL2 PSMC5 CDC34 ALDH1L2 FKBP10 PTGR1 PALLD PXDN FTCD CCT6A PLOD3 RANBP1 LRPPRC IGFBP2 LEP SRI AAMDC EFEMP1 DNASE2 CTSD MID1 CUL9 TLN1 RCN3 CCN1 CTTN AARS1 CC2D1B ILK PPFIBP1 NRDC PGLS PDLIM4 PDXK PSMA3 APOC3 MAP4 ADAM10 GDF15 UGDH GSTP1
